Paper: PMC12575196
Source: Rummagene, which extracts columns of genes from supplementary tables. Genes are given as human symbols even where the study used another organism, and not in the table's order.

Column: fmolb-12-1657502.nxml-TABLE_2-Regulator
Genes (5): ALYREF NSUN2 NSUN4 TET2 YBX1
